Paper: PMC11724719
Source: Rummagene, which extracts columns of genes from supplementary tables. Genes are given as human symbols even where the study used another organism, and not in the table's order.

Column: giae110.nxml-Table_3-Unnamed_6
Genes (12): ANK3 CAVIN2 CCDC110 CHL1 DLX6 EFNB2 HAND2 HOXA10 HOXA11 KCNH1 MEST PENK

Column: giae110_giga-d-24-00130_original_submission.pdf-5-Unnamed_2; giae110_giga-d-24-00130_revision_1.pdf-6-Unnamed_2
Genes (10): BAALC CHL1 DLX6 EFNB2 HOXA10 HOXA11 KCNH1 LAMA5 MEST PENK
